Paper: PMC13728282
Source: Rummagene, which extracts columns of genes from supplementary tables. Genes are given as human symbols even where the study used another organism, and not in the table's order.

Column: mmc1.pdf-1-FIGO_2014
Genes (5): ATP8A2, INSM1, MAPK8IP1, MAPK8IP2, PTPRN
